Paper: PMC7790560
Gene lists read by software from the paper's tables and supplementary files (Rummagene). Names were converted to human gene symbols, whatever the organism studied; row order is not kept.

Column: JIR2020-8835393.nxml--Unnamed_0
Caption: infiltration levels in cancers, especially in liver cancer and lung adenocarcinoma (Tables 3 and **4**)  Correlation between DHX37 and gene markers of complement, Tregs, T cell exhaustion, and myeloid-derived suppressor cellsTumorRComplementC2C5C8GMASP2C4BC3C1STregCCR8STAT5BTGFB1T cell exhaustionCTLA4LAG3HAVCR2GZMBMyeloid-derived suppressor cellsCD86FERMT3GPSM3IL18BPITGAMPSAPPTGES2CAFsFAPPDGFRS100A4
Genes (55): HLA-DPA1, CD86, STAT6, CTLA4, KIR2DS4, PSAP, GZMB, STAT4, HAVCR2, PTGS2, IL13, HLA-DQB1, VSIG4, KIR2DL3, STAT5A, NRP1, STAT1, CD2, PTGES2, C2, KIR3DL3, LAG3, CD8B, STAT5B, CCR8, KIR3DL2, TNF, ITGAX, CD1C, CCR7, CD3E, CD79A, C5, TGFB1, IFNG, FERMT3, CSF1R, IL10, MS4A4A, C1S, IL18BP, HLA-DRA, GPSM3, KIR3DL1, IL17A, STIM1, TBXT, MBL2, C3, KIR2DL4, MASP2, CD68, ITGAM, C8G, IRF5

Column: JIR2020-8835393.nxml--Cell_type
Genes (25): C8G, C1S, STAT5B, PTGES2, C2, CTLA4, C5, CCR8, C3, ITGAM, HAVCR2, LAG3, FAP, PSAP, PDGFRB, TBXT, FERMT3, IL18BP, TGFB1, C4B, GZMB, MASP2, CD86, S100A4, GPSM3
